Paper: PMC9239744
Source: Rummagene, which extracts columns of genes from supplementary tables. Genes are given as human symbols even where the study used another organism, and not in the table's order.

Column: additional_table_3_ddac007.xlsx-Additional_Table_3-ORPHAN_gen
Caption: (FDR)-adjusted P-value < 0.05 change in the activity of a total of 264 circuits (**Supplementary Material, Table S2**)  Click here for additional data file
Genes (206): ABAT ABCC9 ACP5 ACTB ACTL6B ADCY5 ADGRE2 AHI1 ALDH18A1 ALDOA ALG8 AMMECR1 ANTXR1 ANTXR2 ARHGEF10 ARHGEF9 ASXL3 ATN1 ATP1A3 ATP6V1B2 AVPR2 B4GALNT1 B4GALT1 BBS1 BCL6 BMPR1A CAPN1 CASP8 CAST CCT5 CD3D CD96 CDC42 CFD CHN1 CHST3 CLIC2 COL12A1 COL4A1 COL6A1 COL6A2 CPLX1 CRB1 CSF3R CTSF CXCR2 DARS2 DCAF8 DKC1 DLL3 DMD DOCK2 DST DYNC2LI1 DYSF EFEMP2 EGFR EMILIN1 ERC1 EVC FAM111A FBLN1 FCGR3A FERMT1 FERMT3 FGD1 FGF3 FLNA FOXG1 FOXP1 FREM1 FYB1 GABRA1 GABRG2 GINS1 GK GLA GLB1 GLI2 GLI3 GLUD1 GNA11 GNB5 GPNMB GPRASP2 GRM1 GRN H6PD HPCA IFNGR2 IKBKB IKBKG IL2RG ITGB2 ITK JPH3 KANK1 KANK2 KCNC1 KCNQ2 KDM5C KIF1B KLHL24 KMT2D LAMA3 LCK LIFR LIPT2 LOXL1 LRP6 MAGI2 MARS2 MECP2 MEFV MMP19 MOCS1 MRPL3 MSN MYC MYD88 MYH9 NEUROD2 NFIA NIPA1 NKX6-2 NPR2 OPHN1 PDE10A PDYN PHGDH PLK4 PLVAP PML PMP22 POU3F4 PREPL PRF1 PRICKLE2 PRKCG PRRT2 PSMB8 PSTPIP1 PTEN PTPN22 PTPRC PTRH2 QDPR RAB39B RAB7A RAC2 RASGRP2 REEP1 RELA RHBDF2 RHOH RIPK1 RNF135 RPL10 RRAS SAMD9 SASH1 SBDS SCN4A SERPING1 SERPINI1 SGCB SGCE SH3PXD2A SHANK3 SNRPB SOBP SOX3 SP110 SRP72 STAT5B STAT6 STK4 SUMF1 TAB2 TALDO1 TBR1 TCIRG1 TEAD1 TFE3 THRB TIMM8A TMEM231 TMEM240 TNFRSF1A TRIP13 TWIST2 TYK2 UNC93B1 USB1 VCAN VDR WAS WDR45 WFS1 YAP1 YARS1 YY1AP1 ZAP70 ZIC3 ZNF592 ZP2

Column: additional_table_3_ddac007.xlsx-Additional_Table_3-allocated_gen_max_corr
Caption: (FDR)-adjusted P-value < 0.05 change in the activity of a total of 264 circuits (**Supplementary Material, Table S2**)  Click here for additional data file
Genes (43): AKT2 BCL2A1 CAMK2G CAMK4 CASP3 CCL5 CD209 CD40LG CRTC2 CTSF EIF2AK4 ELK1 FADD FZD6 GABBR2 GLI3 GRIN2A GRK6 GZMB HK1 IKBKG IRF3 ITGB3 LTB LTBR LYN MAP3K6 MAPK1 MAPK14 MCL1 NFKBIA NGFR PDGFA PDGFRB PKMYT1 PRKCG SOX17 TGFB1 TGFB2 TLR1 TLR4 TNFRSF1A TRADD

Column: additional_table_1_ddac007.xlsx-Additional_table_1-gene_rare_disease
Caption: causative of a total of 3854 rare diseases were described in Orphanet repository (see **Supplementary Material, Table S1**)  Click here for additional data file
Genes (2460): AARS1 AARS2 AASS ABAT ABCA1 ABCA12 ABCA3 ABCA4 ABCA5 ABCA7 ABCB11 ABCB4 ABCB6 ABCB7 ABCC2 ABCC6 ABCC8 ABCC9 ABCD1 ABCD4 ABCG5 ABHD12 ABHD5 ABL1 ACAD8 ACAD9 ACADL ACADM ACADS ACADSB ACADVL ACAN ACAT1 ACE ACER3 ACO2 ACOX1 ACP4 ACP5 ACSF3 ACTA1 ACTA2 ACTB ACTC1 ACTG1 ACTG2 ACTL6B ACVR1 ACVRL1 ACY1 ADA ADA2 ADAM10 ADAMTS10 ADAMTS13 ADAMTS17 ADAMTS18 ADAMTS2 ADAMTSL1 ADAR ADAT3 ADCY10 ADCY5 ADGRE2 ADGRG1 ADGRG2 ADK ADNP ADORA2A ADSL ADSS1 AEBP1 AFF2 AFF4 AFG2A AFG3L2 AFP AGA AGGF1 AGL AGPS AGTPBP1 AGTR1 AGXT AHCY AHDC1 AHI1 AICDA AIFM1 AIMP1 AIP AIRE AK1 AK2 AKR1C2 AKR1D1 AKT2 ALAD ALAS2 ALB ALDH18A1 ALDH3A2 ALDH4A1 ALDH5A1 ALDH6A1 ALDH7A1 ALDOA ALDOB ALG1 ALG11 ALG12 ALG13 ALG2 ALG3 ALG6 ALG8 ALG9 ALK ALMS1 ALOX12B ALPL ALS2 ALX1 ALX3 ALX4 AMACR AMER1 AMH AMMECR1 AMN AMPD1 AMPD2 AMT ANAPC1 ANGPT1 ANGPTL6 ANK1 ANK3 ANKH ANKRD11 ANKS3 ANO10 ANO3 ANO5 ANO6 ANTXR1 ANTXR2 AP1B1 AP1S2 AP2S1 AP3B1 AP3D1 AP4M1 AP5Z1 APC APOA1 APOA2 APOA5 APOC2 APOC3 APOE APP APRT APTX AQP5 AR ARFGEF2 ARG1 ARHGAP29 ARHGEF10 ARHGEF9 ARID1B ARID2 ARL6IP1 ARL6IP6 ARSA ARSB ARSI ARSL ARX ASAH1 ASCC1 ASL ASNS ASPA ASPH ASS1 ASXL3 ATAD1 ATAD3A ATCAY ATIC ATL1 ATM ATN1 ATP13A2 ATP1A1 ATP1A3 ATP2A1 ATP2A2 ATP2B3 ATP2C1 ATP4A ATP6AP2 ATP6V0A2 ATP6V1B2 ATP6V1E1 ATP7A ATP7B ATP8B1 ATR ATRX ATXN1 ATXN10 ATXN2 ATXN3 ATXN7 ATXN8 AUH AURKC AUTS2 AVP AVPR2 AXIN1 AXIN2 B2M B3GALT6 B3GAT3 B3GLCT B4GALNT1 B4GALT1 B4GALT7 BAG3 BANF1 BAP1 BBS1 BCAP31 BCHE BCKDHA BCKDK BCL2 BCL6 BCO1 BCOR BCR BCS1L BDNF BEAN1 BEST1 BFSP2 BGN BHLHA9 BICD2 BLM BLOC1S3 BLOC1S6 BLVRA BMP2 BMP4 BMP6 BMPER BMPR1A BMPR1B BMPR2 BNC2 BOLA3 BPGM BPNT2 BPTF BRAF BRAT1 BRCA1 BRCA2 BRCC3 BRF1 BRSK2 BRWD3 BSCL2 BSND BTD BTK BTNL2 C1QA C1QTNF5 C1S C2 C2CD3 C3 C5 CA12 CA2 CA5A CACNA1A CACNA1C CACNA1D CACNA1F CACNA1G CACNA1S CACNB2 CACNB4 CAD CAMTA1 CANT1 CAPN1 CAPN3 CAPN5 CARD11 CARD14 CARD9 CARMIL2 CARS2 CASK CASP10 CASP8 CASQ1 CASQ2 CASR CAST CAT CATSPER2 CAV1 CAV3 CAVIN1 CBL CBLIF CBS CCBE1 CCDC141 CCDC174 CCDC78 CCDC88A CCDC88C CCM2 CCN6 CCND1 CCNF CCNQ CCT5 CD151 CD19 CD27 CD320 CD3D CD3G CD40 CD40LG CD46 CD55 CD59 CD70 CD8A CD96 CDAN1 CDC42 CDC73 CDH1 CDH11 CDH23 CDH3 CDK4 CDKL5 CDKN1B CDKN1C CDKN2A CDSN CEBPA CEBPE CENPF CEP120 CEP19 CEP290 CEP55 CEP78 CERS1 CFAP251 CFC1 CFD CFH CFHR1 CFI CFP CFTR CHAT CHCHD10 CHD1 CHD2 CHEK2 CHKB CHM CHMP1A CHN1 CHRDL1 CHRM3 CHRNA4 CHRNA7 CHRNG CHST14 CHST3 CHST6 CHSY1 CHUK CIDEC CILK1 CIT CITED2 CIZ1 CKAP2L CLCN1 CLCN2 CLCN4 CLCN5 CLCN7 CLCNKB CLDN1 CLDN10 CLDN16 CLDN19 CLEC7A CLIC2 CLN3 CLN5 CLN6 CLN8 CLP1 CLPB CLTCL1 CNBP CNGB3 CNNM4 CNOT1 CNOT2 CNTN1 CNTNAP1 CNTNAP2 COA8 COASY COG1 COG2 COG4 COG5 COG6 COG7 COG8 COL10A1 COL11A1 COL11A2 COL12A1 COL14A1 COL17A1 COL18A1 COL1A1 COL1A2 COL25A1 COL27A1 COL2A1 COL3A1 COL4A1 COL4A3 COL4A5 COL4A6 COL5A2 COL6A1 COL6A2 COL6A3 COL7A1 COL9A1 COLEC10 COLQ COMP COPA COQ2 COQ4 COQ6 COQ8A COQ9 CORO1A COX10 COX4I2 COX6A1 CP CPA6 CPAMD8 CPLANE1 CPLX1 CPOX CPS1 CPT1A CPT1C CPT2 CRB1 CRB2 CREBBP CRELD1 CRIM1 CRLF1 CRPPA CRYAA CRYAB CRYBB2 CRYGD CSF1R CSF2RB CSF3R CSPP1 CST3 CSTA CSTB CTC1 CTCF CTDP1 CTH CTHRC1 CTLA4 CTNNB1 CTNND1 CTNS CTPS1 CTRC CTSA CTSB CTSC CTSD CTSF CTSK CUL3 CUL4B CUL7 CUX2 CWC27 CWF19L1 CXCR2 CXCR4 CYB5A CYB5R3 CYBB CYLD CYP11A1 CYP11B1 CYP11B2 CYP17A1 CYP19A1 CYP1B1 CYP21A2 CYP24A1 CYP26B1 CYP26C1 CYP27A1 CYP27B1 CYP2A6 CYP2C8 CYP2U1 CYP4V2 CYP51A1 CYP7A1 CYP7B1 CYSLTR2 D2HGDH DAB1 DACT1 DAG1 DARS1 DARS2 DBH DCAF17 DCAF8 DCC DCDC2 DCHS1 DCLRE1C DCN DCPS DCTN1 DCX DCXR DDC DDHD1 DDHD2 DDOST DDR2 DDRGK1 DDX11 DDX3X DDX41 DDX59 DEAF1 DEPDC5 DES DGAT2 DGKE DGUOK DHCR24 DHCR7 DHFR DHH DHODH DHTKD1 DIAPH1 DICER1 DIS3L2 DISC1 DKC1 DKK1 DLAT DLD DLK1 DLL3 DLX3 DLX5 DLX6 DMD DMGDH DMP1 DMPK DMXL2 DNA2 DNAH1 DNAJB1 DNAJB2 DNAJB6 DNAJC12 DNAJC19 DNAJC3 DNAJC5 DNAL4 DNASE1L3 DNM1L DNM2 DNMT1 DNMT3A DNMT3B DOCK2 DOCK7 DOCK8 DOLK DONSON DPAGT1 DPH1 DPM1 DPM2 DPM3 DPP6 DPYD DPYS DRD3 DSC3 DSG1 DSP DSPP DST DSTYK DTNBP1 DUOX2 DUX4 DVL3 DYM DYNC1H1 DYNC2H1 DYNC2LI1 DYRK1A DYSF DZIP1L EARS2 EBP ECEL1 ECM1 EDA EDAR EDNRA EED EEF2 EFEMP2 EFHC1 EFNB1 EFTUD2 EGF EGFR EGR2 EHHADH EHMT1 EIF1AX EIF2AK3 EIF2AK4 EIF2B1 EIF2S3 EIF4A3 ELAC2 ELANE ELMO2 ELN ELOVL4 ELOVL5 ELP1 EMC1 EMD EMG1 EMILIN1 EMX2 ENO3 ENPP1 ENTPD1 EP300 EPAS1 EPCAM EPG5 EPHB4 EPHX1 EPM2A EPO EPOR EPS8L3 ERAL1 ERBB3 ERC1 ERCC2 ERCC4 ERCC5 ERCC6 ERCC6L2 ERF ERG ERGIC1 ERLIN1 ERLIN2 ERMARD ESCO2 ESR1 ESR2 ETFA ETHE1 ETV6 EVC EWSR1 EXOC6B EXOSC2 EXPH5 EXT1 EXT2 EXTL3 EYA1 EYA4 F10 F11 F12 F13A1 F2 F5 F7 F8 F9 FA2H FADD FAH FAM111A FAM111B FAM149B1 FAM20A FAM20C FAN1 FANCB FAR1 FARS2 FARSB FAS FASTKD2 FBLN1 FBLN5 FBN1 FBN2 FBP1 FBXL4 FCGR2C FCGR3A FCGR3B FCN3 FDXR FECH FERMT1 FERMT3 FGA FGD1 FGD4 FGF10 FGF14 FGF16 FGF23 FGF3 FGF5 FGFR1 FGFR2 FGFR3 FH FHL1 FIBP FIG4 FIP1L1 FKBP10 FKBP14 FKRP FKTN FLCN FLG FLG2 FLI1 FLNA FLNB FLNC FLRT1 FLT1 FLT3 FLT4 FLVCR1 FLVCR2 FMO3 FMR1 FN1 FOLR1 FOXA2 FOXC1 FOXC2 FOXE1 FOXE3 FOXF1 FOXG1 FOXI1 FOXL2 FOXN1 FOXO1 FOXP1 FOXP2 FOXP3 FPR1 FRAS1 FREM1 FREM2 FRMD4A FRMD7 FSHB FSHR FTCD FTH1 FTL FTO FUCA1 FUS FUZ FXN FXYD2 FYB1 FZD2 FZD4 FZD5 FZD6 G6PC1 G6PC3 G6PD GAA GABRA1 GABRG2 GALC GALE GALK1 GALM GALNS GALT GAMT GAN GANAB GATA1 GATA2 GATA3 GATA4 GATA6 GATAD2B GATM GBA1 GBA2 GBE1 GCDH GCGR GCH1 GCK GCLC GCM2 GDAP1 GDF1 GDF3 GDF5 GFAP GFER GFI1B GFM1 GFM2 GGCX GGT1 GH1 GHR GHSR GINS1 GJA1 GJA8 GJB1 GJB2 GJB3 GJB6 GJC2 GK GLA GLB1 GLE1 GLI1 GLI2 GLI3 GLIS2 GLIS3 GLMN GLRX5 GLS GLUD1 GLUL GLYCTK GM2A GMPPB GNA11 GNA14 GNAI3 GNAL GNAQ GNAS GNB1 GNB4 GNB5 GNE GNMT GNPAT GNPTAB GNPTG GNS GOPC GORAB GOSR2 GP1BA GP6 GPAA1 GPC1 GPC3 GPC4 GPC6 GPD1 GPHN GPI GPIHBP1 GPKOW GPNMB GPR143 GPR35 GPR68 GPRASP2 GPSM2 GPT2 GPX4 GREB1L GRHL2 GRHL3 GRHPR GRIA3 GRID2 GRIN1 GRIN2A GRM1 GRN GSC GSN GSR GSS GTPBP3 GUCA1A GUCY1A1 GUCY2C GUSB GYG1 GYS1 GYS2 GZF1 H6PD HACE1 HADH HADHA HAL HAMP HARS1 HAVCR2 HAX1 HBA2 HBB HBG2 HCCS HCFC1 HCN1 HCRT HDAC4 HDAC6 HDAC8 HERC1 HERC2 HEXA HEXB HFE HGD HGSNAT HHAT HIBCH HIC1 HIKESHI HINT1 HK1 HLA-A HLA-B HLA-DPA1 HLA-DPB1 HLA-DQB1 HLA-DRA HLA-DRB1 HLCS HLX HMBS HMGCL HMGCS2 HMOX1 HMX1 HNF1A HNF1B HNF4A HNRNPDL HNRNPK HNRNPU HOGA1 HOXA1 HOXA13 HOXA2 HOXB1 HOXD10 HOXD13 HPCA HPD HPGD HPRT1 HPS1 HPS3 HPSE2 HR HRAS HRG HSD11B2 HSD17B10 HSD17B3 HSD17B4 HSD3B2 HSD3B7 HSPA9 HSPB1 HSPB8 HSPD1 HSPG2 HTR1A HTRA1 HTRA2 HTT HUWE1 HYAL1 HYAL2 HYCC1 HYLS1 IARS1 IARS2 IBA57 IDH1 IDH2 IDS IDUA IER3IP1 IFIH1 IFITM5 IFNAR2 IFNGR1 IFNGR2 IFRD1 IFT122 IFT140 IFT54 IFT57 IFT80 IGBP1 IGF1 IGF1R IGF2 IGFALS IGFBP7 IGHMBP2 IGSF1 IGSF3 IHH IKBKB IKBKG IKZF1 IL10 IL11RA IL12B IL12RB1 IL1RN IL21 IL21R IL23R IL2RA IL2RG IL36RN IL6 IL7R INF2 INHA INHBA INPP5E INPPL1 INSR IPMK IQSEC2 IRAK4 IRF6 IRF8 IRX5 ISCA1 ISCA2 ISCU ISG15 ITCH ITGA2B ITGA3 ITGA6 ITGA7 ITGB2 ITGB6 ITK ITM2B ITPA ITPR1 ITPR2 IVD JAG1 JAGN1 JAK2 JAK3 JAM3 JMJD1C JPH3 JUP KANK1 KANK2 KANSL1 KARS1 KAT6A KAT6B KCNA1 KCNC1 KCNC3 KCND3 KCNE1 KCNH1 KCNJ10 KCNJ11 KCNJ13 KCNJ2 KCNJ5 KCNJ6 KCNK9 KCNMA1 KCNN3 KCNQ2 KCNV2 KCTD1 KCTD7 KDM1A KDM5C KEAP1 KERA KHK KIDINS220 KIF11 KIF14 KIF15 KIF1A KIF1B KIF1C KIF22 KIF23 KIF5A KIF7 KIFBP KISS1R KIT KITLG KLF1 KLHDC8B KLHL24 KLHL3 KLHL7 KLHL9 KLKB1 KMT2A KMT2C KMT2D KNG1 KNSTRN KPNA7 KPTN KRAS KRT1 KRT10 KRT12 KRT14 KRT16 KRT17 KRT2 KRT4 KRT5 KRT6C KRT74 KRT85 KRT86 KSR2 KY KYNU L1CAM L2HGDH LAMA1 LAMA2 LAMA3 LAMA5 LAMB1 LAMB2 LAMB3 LAMC2 LAMC3 LAMP2 LAMTOR2 LARGE1 LARP7 LARS1 LARS2 LAS1L LAT LBR LCAT LCK LCT LDB3 LDHA LDHB LEMD2 LEMD3 LEP LEPR LHB LHCGR LHX3 LHX4 LIAS LIFR LIG4 LIMS2 LIPA LIPC LIPE LIPI LIPT1 LIPT2 LITAF LMBR1 LMBRD1 LMF1 LMNA LMNB1 LMNB2 LMOD1 LMX1B LONP1 LOXL1 LPAR6 LPIN2 LPL LRBA LRMDA LRP1 LRP2 LRP5 LRP6 LRPPRC LRRK1 LRSAM1 LSS LTBP2 LTBP3 LTBP4 LYRM4 LYST LYZ MAB21L2 MACF1 MACROH2A1 MAF MAFB MAG MAGEL2 MAGI2 MAGT1 MALT1 MAMLD1 MAN1B1 MAN2B1 MANBA MAOA MAP2K2 MAP3K14 MAP3K20 MAP3K7 MAPKAPK3 MAPRE2 MAPT MARS2 MASP2 MASTL MAT1A MATN3 MATR3 MBD5 MBTPS2 MC1R MC3R MC4R MCCC1 MCEE MCFD2 MCM4 MCM9 MCOLN1 MCTP2 MECOM MECP2 MECR MED12 MED13L MED17 MED25 MEF2C MEFV MEGF10 MEGF8 MEIS2 MEN1 MET MFF MFN2 MFRP MFSD8 MGAT2 MGME1 MGP MICOS13 MICU1 MID1 MINPP1 MIPEP MITF MKKS MLC1 MLH1 MLPH MLYCD MMAA MMAB MMACHC MMADHC MME MMP13 MMP19 MMP2 MMUT MNX1 MOCOS MOCS1 MOCS2 MOGS MORC2 MPC1 MPDU1 MPI MPL MPLKIP MPO MPV17 MPZ MRE11 MRPL3 MRPL44 MRPS16 MRPS22 MRPS7 MSH3 MSH6 MSMB MSMO1 MSN MSTN MSTO1 MSX1 MSX2 MT-ATP6 MT-ATP8 MT-CO1 MT-CYB MT-ND4 MTAP MTFMT MTHFD1 MTHFR MTM1 MTMR2 MTO1 MTOR MTPAP MTR MTRR MTTP MUC1 MUCL3 MUTYH MVK MYB MYBPC1 MYC MYCN MYD88 MYH11 MYH14 MYH2 MYH3 MYH7 MYH8 MYH9 MYL1 MYMK MYO18B MYO5A MYO5B MYO6 MYORG MYOT MYPN MYSM1 NAA10 NACC1 NADK2 NAGA NAGLU NAGS NALCN NANOS1 NANS NARS2 NAXD NAXE NBAS NBEAL2 NBN NCOR2 NDE1 NDP NDRG1 NDUFA13 NDUFA2 NDUFAF3 NDUFS2 NEB NECTIN1 NECTIN4 NEFL NEK1 NEK9 NEU1 NEUROD2 NEUROG3 NEXMIF NF1 NF2 NFAT5 NFIA NFIX NFKB2 NFKBIA NFU1 NFXL1 NGLY1 NHEJ1 NHS NID1 NIN NIPA1 NIPBL NKX2-1 NKX2-5 NKX2-6 NKX3-2 NKX6-2 NLGN3 NLRC4 NLRP1 NLRP12 NLRP3 NLRP7 NOD2 NOG NOL3 NONO NOP56 NOTCH1 NOTCH2 NOTCH2NLC NOTCH3 NPC1 NPHP1 NPHP3 NPHS1 NPM1 NPR2 NR0B1 NR1H4 NR2E3 NR2F1 NR2F2 NR3C1 NR3C2 NR5A1 NSD1 NSD2 NSDHL NSMCE2 NT5C2 NT5C3A NT5E NTHL1 NTRK1 NTRK2 NUP214 NUTM1 OAS1 OAT OCA2 OCLN OCRL ODC1 OFD1 OGDH OGG1 OPA1 OPA3 OPHN1 OPLAH OPN1LW OPN1MW OPN1SW ORAI1 ORC4 OSGEP OSMR OSTM1 OTC OTUD6B OTULIN OTX2 OVOL2 OXCT1 P2RX7 P2RY12 P4HB PABPN1 PACS1 PADI3 PAFAH1B1 PAH PAM16 PANK2 PAPSS2 PARK7 PAX2 PAX3 PAX6 PC PCBD1 PCCA PCDH12 PCDH19 PCK1 PCLO PCNA PCNT PCSK1 PCYT1A PDE10A PDE3A PDE4D PDE6C PDE8B PDGFRA PDGFRB PDHA1 PDHB PDHX PDK3 PDP1 PDSS1 PDYN PEPD PER3 PERP PEX1 PEX10 PEX11B PEX2 PEX5 PEX6 PEX7 PFKM PGAM2 PGAP1 PGK1 PGM1 PGM3 PHEX PHF6 PHF8 PHGDH PHKA1 PHKA2 PHKB PHOX2A PHOX2B PHYH PIEZO2 PIGA PIGG PIGL PIGM PIGN PIGT PIGV PIK3C2A PIK3CA PIK3R1 PIK3R2 PIKFYVE PIP5K1C PITX1 PITX2 PITX3 PKD1L1 PKHD1 PKLR PKP1 PKP2 PLA2G4A PLA2G5 PLA2G6 PLAA PLAG1 PLAT PLAU PLCD1 PLCG2 PLEC PLEKHG4 PLEKHG5 PLEKHM2 PLG PLIN1 PLK4 PLOD1 PLOD2 PLOD3 PLP1 PLS3 PLVAP PLXND1 PMFBP1 PML PMM2 PMP2 PMP22 PMPCA PMPCB PMS2 PNKD PNKP PNP PNPLA2 PNPLA6 PNPO PNPT1 POC1A PODXL POGLUT1 POGZ POLA1 POLD1 POLE POLG POLH POLR1A POLR3A POLR3B POMC POMGNT1 POMK POMP POMT1 POMT2 POPDC1 POR PORCN POU1F1 POU3F4 PPARG PPIP5K2 PPOX PPP1CB PPP1R15B PPP2R1A PPP2R2B PPP2R5D PPP3CA PPT1 PQBP1 PRCC PRDM12 PRDM8 PREPL PRF1 PRG4 PRICKLE2 PRKACG PRKAG2 PRKAR1A PRKAR1B PRKCG PRKCSH PRKD1 PRKDC PRKRA PRLR PRMT7 PRNP PROC PRODH PROK2 PROKR2 PROM1 PROS1 PRPH2 PRPS1 PRRT2 PRUNE1 PRX PSAP PSAT1 PSEN1 PSENEN PSMB8 PSPH PSTPIP1 PTCH1 PTCH2 PTDSS1 PTEN PTF1A PTH PTH1R PTPN11 PTPN14 PTPN22 PTPN3 PTPRC PTPRF PTRH2 PTS PUF60 PURA PUS1 PUS3 PXDN PXK PYCR1 PYCR2 PYGL PYGM QDPR QRICH1 QRSL1 RAB27A RAB39B RAB3GAP1 RAB3GAP2 RAB7A RAC1 RAC2 RAD51 RAG1 RAI1 RANBP2 RAPSN RARS1 RARS2 RASA1 RASGRP2 RB1 RBBP8 RBCK1 RBM10 RBM15 RBM28 RBM8A RBP4 RCBTB1 RDH11 RECQL4 REEP1 REEP2 RELA RELN REN RERE RET RFC1 RFC2 RFT1 RFX5 RFX6 RGS9BP RHAG RHBDF2 RHCE RHO RHOH RIN2 RIPK1 RIPK4 RLBP1 RMI2 RMND1 RNF13 RNF135 RNF168 RNF43 ROR2 RORC RP1L1 RPE65 RPGR RPIA RPL10 RPL18 RPS14 RPS6KA3 RRAS RRM2B RS1 RSPO1 RSPO2 RSPO4 RSPRY1 RTL1 RTN2 RTTN RUBCN RUNX1 RUNX2 RYR1 SAA1 SACK1H SACS SAG SALL1 SALL4 SAMD12 SAMD9 SAMD9L SAMHD1 SAR1B SARDH SARS2 SASH1 SATB2 SBDS SBF1 SBF2 SC5D SCAPER SCARB2 SCARF2 SCN10A SCN11A SCN1A SCN1B SCN2A SCN4A SCN5A SCN8A SCN9A SCNN1A SCNN1B SCO1 SCO2 SCP2 SCYL1 SDHA SDHB SDHD SEC23A SEC23B SECISBP2 SELENBP1 SELENOI SELENON SEMA3E SEMA5A SEPSECS SEPTIN9 SERAC1 SERPINA1 SERPINA3 SERPINA6 SERPINA7 SERPINB7 SERPINB8 SERPINC1 SERPINE1 SERPINF2 SERPING1 SERPINI1 SETBP1 SETD5 SETX SF3B4 SFRP4 SFTPA1 SFTPB SFTPC SFXN4 SGCA SGCB SGCD SGCE SGCG SGO1 SGPL1 SGSH SH2B1 SH2B3 SH2D1A SH3BP2 SH3PXD2A SH3PXD2B SH3TC2 SHANK3 SHH SHOX SHPK SHROOM4 SI SIGMAR1 SIL1 SIM1 SIN3A SIX1 SIX2 SIX6 SKI SKIC3 SLC10A2 SLC11A1 SLC11A2 SLC12A1 SLC12A3 SLC12A6 SLC13A5 SLC16A1 SLC16A12 SLC16A2 SLC17A5 SLC18A2 SLC18A3 SLC19A2 SLC19A3 SLC1A1 SLC1A3 SLC1A4 SLC22A12 SLC22A5 SLC24A5 SLC25A1 SLC25A11 SLC25A12 SLC25A13 SLC25A15 SLC25A19 SLC25A20 SLC25A22 SLC25A24 SLC25A26 SLC25A3 SLC25A32 SLC25A38 SLC25A4 SLC25A46 SLC26A2 SLC26A3 SLC26A4 SLC27A4 SLC27A5 SLC29A3 SLC2A1 SLC2A10 SLC2A2 SLC30A10 SLC30A9 SLC33A1 SLC34A1 SLC34A2 SLC34A3 SLC35A1 SLC35A2 SLC35A3 SLC35C1 SLC35D1 SLC37A4 SLC38A8 SLC39A13 SLC39A14 SLC39A4 SLC39A8 SLC3A1 SLC40A1 SLC45A2 SLC46A1 SLC4A1 SLC4A11 SLC4A4 SLC52A1 SLC52A2 SLC52A3 SLC5A1 SLC5A2 SLC5A5 SLC67A1 SLC6A17 SLC6A19 SLC6A2 SLC6A20 SLC6A3 SLC6A8 SLC6A9 SLC7A7 SLC7A9 SLC9A1 SLC9A6 SLCO1B1 SLCO2A1 SLFN14 SLITRK1 SLITRK6 SLURP1 SMAD3 SMAD4 SMARCA2 SMARCA4 SMARCAD1 SMARCAL1 SMARCB1 SMC1A SMCHD1 SMN2 SMO SMOC1 SMOC2 SMPD1 SMS SNAI2 SNAP29 SNCA SNRPB SNRPN SNX14 SOBP SON SORL1 SOST SOX10 SOX18 SOX2 SOX3 SOX5 SOX9 SP110 SPART SPAST SPECC1L SPG11 SPG21 SPG7 SPINK1 SPINK5 SPINT2 SPR SPRED1 SPRTN SPTA1 SPTBN2 SRC SRCAP SRD5A2 SRD5A3 SRP72 SRPX2 SRY SS18 SSR4 SSUH2 ST14 ST3GAL5 STAC3 STAG1 STAG2 STAMBP STAP1 STAR STAT1 STAT3 STAT4 STAT5B STAT6 STEAP3 STIM1 STING1 STK11 STK4 STRA6 STRADA STS STT3A STT3B STUB1 SUCLA2 SUCLG1 SUFU SUGCT SULT2B1 SUMF1 SUMO1 SUOX SURF1 SYN1 SYNE1 SYNGAP1 SYT1 SYT14 TAB2 TACSTD2 TAF1 TAF1A TAF2 TALDO1 TANGO2 TAP2 TAPT1 TARS2 TAT TBC1D24 TBC1D7 TBCD TBCE TBCK TBL1XR1 TBP TBR1 TBX1 TBX15 TBX19 TBX22 TBX3 TBX4 TBX5 TBX6 TBXA2R TBXAS1 TBXT TCAP TCF4 TCIRG1 TCN2 TCOF1 TCTN3 TDO2 TDP1 TDP2 TEAD1 TECPR2 TEK TELO2 TENM1 TET2 TEX14 TF TFAP2A TFAP2B TFE3 TFG TFR2 TFRC TGDS TGFB1 TGFBI TGFBR1 TGFBR2 TGM1 TGM6 TH THAP1 THBD THOC2 THOC6 THPO THRA THRB THSD1 TIA1 TIMM50 TIMM8A TIMP3 TINF2 TJP2 TK2 TKT TLL1 TMC6 TMCO1 TMEM106B TMEM126A TMEM126B TMEM127 TMEM165 TMEM185A TMEM231 TMEM240 TMEM38B TMEM67 TMEM70 TMEM94 TMPRSS15 TMPRSS4 TMPRSS6 TNF TNFAIP3 TNFRSF10B TNFRSF11A TNFRSF11B TNFRSF13B TNFRSF1A TNFRSF4 TNK2 TNNI3K TNNT1 TNPO3 TNXB TOE1 TONSL TOP2B TOR1A TOR1AIP1 TP53 TP63 TPI1 TPK1 TPM2 TPM3 TPP1 TPP2 TRAPPC11 TRAPPC12 TRAPPC2 TRAPPC9 TRDN TREH TREM2 TREX1 TRH TRHR TRIM2 TRIM32 TRIM37 TRIM71 TRIO TRIP11 TRIP13 TRIP4 TRMT10C TRMT5 TRMU TRNT1 TRPA1 TRPC3 TRPM4 TRPM6 TRPS1 TRPV3 TRPV4 TRPV6 TSC1 TSC2 TSEN15 TSEN54 TSFM TSHB TSHR TSHZ1 TSPYL1 TTBK2 TTC7A TTI2 TTN TTPA TTR TUBA1A TUBA8 TUBB2B TUBB3 TUBB4A TUFM TWIST2 TWNK TXN2 TYK2 TYR TYRP1 UBA1 UBB UBE2A UBE3A UBE3B UBIAD1 UBR1 UBTF UCHL1 UCP2 UFSP2 UGT1A1 UMOD UMPS UNC119 UNC93B1 UNG UPB1 UROC1 UROD UROS USB1 USH2A USP18 USP45 USP6 USP7 USP8 USP9X USP9Y UTP4 VAC14 VAMP1 VANGL1 VANGL2 VAPB VARS2 VCAN VCP VDR VEGFC VHL VLDLR VMA12 VMA21 VMA22 VPS11 VPS13A VPS13B VPS33A VPS33B VPS37A VPS45 VRK1 VSX1 VWF WAC WARS2 WAS WASHC5 WDPCP WDR11 WDR26 WDR35 WDR45 WDR48 WEE2 WFS1 WNK1 WNK4 WNT10A WNT3A WNT4 WNT7A WRN WT1 WWOX XDH XIAP XK XPA XPNPEP2 XRCC4 XYLT1 XYLT2 YAP1 YARS1 YME1L1 YWHAE YY1 YY1AP1 ZAP70 ZBTB18 ZBTB20 ZC4H2 ZEB2 ZFPM2 ZFR ZFYVE26 ZIC1 ZIC3 ZIC4 ZMIZ1 ZMPSTE24 ZNF335 ZNF462 ZNF469 ZNF592 ZNF750 ZP2 ZSWIM6

Column: additional_table_2_ddac007.xlsx-Additional_Table_2-ORPHAN_gen
Caption: for the rare disease clinical community all the significant interactions found are available in **Supplementary Material, Tables S2**  Click here for additional data file
Genes (354): ABL1 ACTB ACTG1 ACVR1 ADCY10 ADCY5 ADORA2A AGTR1 AKT2 ALDOA ANAPC1 ANGPT1 APC ATM ATP2A2 ATP6V0A2 ATP6V1B2 ATP6V1E1 ATR AXIN1 AXIN2 BCL2 BDNF BRAF BTK C1QA C1S C2 C3 C5 CACNA1C CACNA1D CACNA1F CACNA1S CACNB2 CACNB4 CAPN1 CARD11 CARD9 CASP10 CASP8 CAV1 CAV3 CBL CCND1 CD19 CD3D CD3G CD40 CD40LG CD8A CDC42 CDK4 CDKN1B CDKN1C CDKN2A CHEK2 CHRM3 CHUK CLEC7A CNGB3 COL1A1 COL1A2 COL2A1 COL4A1 COL4A3 COL4A5 COL4A6 COL6A1 COL6A2 COL6A3 COL9A1 COMP CPT1A CPT1C CREBBP CSF1R CSF2RB CSF3R CTLA4 CTNNB1 CTSB CTSC CTSD CTSF CTSK CUL3 CXCR2 CXCR4 CYBB CYLD CYP27B1 DCN DDX3X DEPDC5 DIAPH1 DKK1 DNAJB1 DNAJC3 DVL3 EDNRA EGF EGFR EIF2AK3 EIF2AK4 ENO3 EP300 EPO EPOR FADD FAS FBP1 FGD1 FGF10 FGF14 FGF16 FGF23 FGF3 FGF5 FGFR1 FGFR2 FGFR3 FLCN FLNA FLNB FLNC FLT1 FLT4 FN1 FOXO1 FSHB FSHR FZD2 FZD4 FZD5 FZD6 G6PC1 G6PC3 GCK GH1 GHR GHSR GLI1 GLI2 GLI3 GNAI3 GNAQ GNAS GNB1 GNB4 GNB5 GRIN1 GRIN2A GRM1 GYS1 GYS2 HK1 HLA-DPA1 HLA-DPB1 HLA-DQB1 HLA-DRA HLA-DRB1 HMOX1 HNF1A HRAS HSPA9 HSPB1 HSPD1 HTR1A HTRA2 IFIH1 IFNAR2 IFNGR1 IFNGR2 IGF1 IGF1R IKBKB IKBKG IL10 IL12B IL2RA IL2RG IL6 IL7R INHBA INPPL1 INSR IRAK4 ISG15 ITCH ITGA2B ITGA3 ITGA6 ITGA7 ITGB2 ITGB6 ITK ITPR1 ITPR2 JAK2 JAK3 KIDINS220 KIF7 KIT KITLG KRAS LAMA1 LAMA2 LAMA3 LAMA5 LAMB1 LAMB2 LAMB3 LAMC2 LAMC3 LAMTOR2 LAT LCK LDHA LEP LEPR LIFR LIPE LPAR6 LRP5 LRP6 MALT1 MAP2K2 MAP3K14 MAP3K20 MAP3K7 MAPKAPK3 MASP2 MECOM MEF2C MET MTOR MYB MYC MYD88 MYH14 MYH9 NF1 NFKB2 NFKBIA NOD2 NTRK1 NTRK2 ORC4 OSMR PCK1 PCNA PDGFRA PDGFRB PGK1 PIK3CA PIK3R1 PIK3R2 PIP5K1C PKLR PLA2G4A PLA2G6 PLCG2 POMC PORCN PPP1CB PPP2R1A PPP2R2B PPP2R5D PPP3CA PRKACG PRKAG2 PRKAR1A PRKAR1B PRKCG PRKDC PRLR PSEN1 PTCH1 PTCH2 PTEN PTPN11 PTPRC PTPRF RAC1 RAC2 RASA1 RASGRP2 RB1 RELA RELN RFX5 RIPK1 RPS6KA3 RRAS SCN1B SCN5A SERPINE1 SERPING1 SFRP4 SH2B1 SH2B3 SLC2A1 SMAD3 SMAD4 SMO SOST SRC STAT1 STAT3 STAT4 STAT5B STAT6 STING1 STK11 STRADA SUFU SYNGAP1 TAB2 TBC1D7 TBL1XR1 TBP TCIRG1 TEK TELO2 TF TFRC TGFB1 TGFBR1 TGFBR2 TNF TNFAIP3 TNFRSF10B TNFRSF11A TNFRSF1A TNXB TP53 TSC1 TSC2 TSHR TYK2 USP7 VDR VEGFC VHL VWF WEE2 WNT10A WNT3A WNT4 WNT7A XIAP YWHAE ZAP70
